Paper: PMC6346592
Source: Rummagene, which extracts columns of genes from supplementary tables. Genes are given as human symbols even where the study used another organism, and not in the table's order.

Column: Data_Sheet_1.docx-0-Marker
Caption: of the novel immunogens, NSmut, comprising the entire non-structural region from an HCV genotype **1**  Click here for additional data file
Genes (5): IL2 LAMP1 CD4 CD8A CD40LG
